Paper: PMC7332195
Gene lists read by software from the paper's tables and supplementary files (Rummagene). Names were converted to human gene symbols, whatever the organism studied; row order is not kept.

Column: jitc-2019-000501supp002.xlsx-Sheet1-Table_S2_Primer_sequences_of_genes_implicated_in_glycolytic_and_lipid_metabolism_mentioned_in_the_text
Genes (9): PET100, CPT1A, PKM, FABP5, TPI1, IDH2, LDHA, LDHB, PFKP
